Paper: PMC11401944
Gene lists read by software from the paper's tables and supplementary files (Rummagene). Names were converted to human gene symbols, whatever the organism studied; row order is not kept.

Column: 41598_2024_Article_72059.nxml-Table_1-Gene_symbol
Genes (8): ALB, ARG1, CYP1A1, CYP1A2, CYP2C9, CYP2E1, CYP3A4, RPLP0
